Gene lists read by software from the paper's tables and supplementary files (Rummagene). Names were converted to human gene symbols, whatever the organism studied; row order is not kept.

Genes (663): ISL2, NIM1K, ZBTB16, SRSF7, LRRC32, ALG10, CRTAC1, PPL, DLX4, FHDC1, ZNF432, PPM1D, FRY, RTBDN, MME, AGAP6, ZNF200, BBC3, WIPF3, PIGL, KCNAB3, FERMT3, PAX2, HECTD3, SYT16, POFUT3, NFKBIB, SPOCD1, CALCOCO1, GATA2, CCDC110, TMEM255A, DOC2A, CARD9, BMERB1, ZNF425, LANCL2, GALNT12, SLIT1, CHRD, SPDYC, ZNF468, PDLIM4, ZCWPW1, LIN52, PFKFB4, ARHGAP11B, PROX1, OBI1, NRN1, FAM131B, MAFK, ZNF214, CCDC24, SRSF3, LRP1, GNAO1, ADAMTSL4, SLC6A13, LRIF1, TMEM130, EEF1AKMT3, CUL9, FBXL16, LRRC8A, ARRDC3, PRKRIP1, PCMTD2, TNFRSF10D, PTGES3L-AARSD1, CXCR4, CASS4, RASSF1, PSMB9, BTG2, COL27A1, PLK2, TMEM179, SLC35F1, MYLK, EIF5, SPNS2, LAD1, CLASRP, CEP19, ZNF574, DGCR8, SLC25A48, PANK2, ATG101, NOP58, AKIRIN2, BTBD8, KCTD2, MED26, FLT3LG, ECM1, DNAH11, TPPP3, RFWD3, GLIS3, STUM, TNFRSF13C, CRYL1, PLEKHH2, MEGF10, ELL, MYRF, GCNT4, ZBTB3, WBP4, CREB3L4, ZNF317, NDNF, SDK1, DENND1C, DTL, RIBC2, DLL4, ENTPD2, FHOD3, OR1F1, RASAL1, HSPH1, TRMT6, ERICH2, MRAP2, PPAN-P2RY11, ZNF521, TSPAN2, PUM1, CDKL2, FSBP, ZNF418, RBM14-RBM4, OGDHL, EBF4, HFM1, ATP6V0C, ZNF296, FAXDC2, ZSCAN23, HSD17B3, PIERCE2, SNED1, ZNF717, KDR, SLC35D2, GLI1, SEPSECS, LAMB2, THBS3, ZNF185, KTI12, EGFR, OVGP1, MED19, USP29, SAMD14, STON1, ODAD1, IER5L, REELD1, VPS37B, STAC2, TEX19, FOXJ1, HERPUD1, HOXA4, WIPI1, HIC1, TYW1B, CARHSP1, DYNC2H1, SH2D2A, CFAP251, LRRK2, SUGP1, RUBCNL, ZNF709, CPEB4, RRP12, SGK1, VGF, ZNF202, MCM5, CCNI2, TWNK, IGF2, CDKN2B, ADGRG2, ASGR1, AZIN2, TMT1A, MYOZ3, PRKCB, CDHR1, GLIS1, FIBIN, IGSF9B, IQCC, PACSIN1, OPRL1, MYOM2, ARPC5L, CLEC4F, ZNF449, GPR157, DISP2, KLHL41, PPP1R15A, TLCD2, SBF2, ZNF134, RYBP, BRPF3, HJURP, NHLH1, SEMA4G, TRIQK, COL9A2, PTH1R, SNIP1, OTX1, TPPP, DRC10, AGAP2, ATRNL1, PDZD4, ALS2CL, DNHD1, PIK3R5, NOTUM, ZNF773, ISM2, BHLHE40, BTG3, COL13A1, CCNT2, AFAP1L2, NBEAL1, FILIP1L, GRWD1, WDR31, SAP30BP, EGR1, ZNF394, MEGF11, CCDC88B, GXYLT2, ZNF274, LRRC23, CRY2, RET, MCF2L, YTHDC1, CSTF3, FOSB, CARF, YBEY, RFPL4A, APEH, IL15RA, NUDT6, VWA5B2, ZNF14, ARSA, SIRT1, TOB2, RAB26, TANC2, SCG5, ACP6, DDX39A, VLDLR, UTP14A, GPC5, RBM42, CDC37L1, TEC, SYT2, FBXO36, PRR36, HSPA6, BEAN1, DEDD2, CCNL1, FAM193B, AEN, SHISA7, WHAMM, COL12A1, DGKA, JUND, NEK8, FOSL1, PRSS16, UNC5A, ZC3H12C, ATP8B3, MMP11, PLEKHS1, TNNI3, C5, COXFA4L3, ZNF689, PCYOX1L, PCNT, ODAD2, ERBB3, NHLH2, ATP1A3, TRMT44, SMIM14, SDK2, PCOLCE, GABRR2, BNIPL, ARC, AHNAK2, DAPK2, ADAMTS7, PKD1L1, LGALS1, NUFIP2, SLC3A2, MAD2L1BP, TRIM5, TIAM2, MVP, SFXN3, DNAJC25, DUSP14, RND2, HCFC1R1, PRDM4, ADAMTS6, DCAF4L1, DUS3L, CCDC62, MAML2, ST8SIA5, ARMH4, PET100, LCT, SACK1G, PADI2, KCNC3, ATAD2, PDGFRL, NOVA2, ABTB1, BCLAF1, ATP1B2, MAGED4, IER2, FMNL1, SPATA13, ZNF461, POC1B, FIBCD1, CPAMD8, NID2, DHRS2, SLC7A7, DLX2, SLC27A1, TMBIM4, SAGE1, GADD45B, TMEM86A, OSBPL5, CDKN1A, SLC4A3, TIPE3, MIS12, TRAF1, FAM234A, GADD45A, GRID2IP, TTLL6, HILPDA, KYAT1, TNFRSF19, ZNF573, SLC67A1, RNFT2, MCM3, TMEM92, CNPY4, PALM3, SP6, ZNF707, CCNE2, CBX6, LURAP1L, USH1C, SYT17, SLC25A45, SPRY4, PPP1R16B, SCNN1D, VWDE, CACNA1B, DAGLB, FAM90A1, IER5, ENPP5, KCNH3, SURF6, GAS7, GALNT3, PPP4R3B, FRS2, ALOX15, SLU7, NPDC1, RGL1, PRDM2, RASA4, FOXD4L6, LYRM9, FBLN2, BAIAP3, SFN, LPXN, PREX1, ATP8A1, CYBC1, LRRC34, GCM1, RIC8B, NEFL, TSNAXIP1, ZNF211, METTL24, ICAM4, GRM4, PHACTR3, OPHN1, PLA2G4C, NTRK2, ZFYVE1, CDH3, BTN3A3, PDE1B, DLG4, ABRAXAS1, PER2, NOD1, UPK3BL1, ADAMTS1, SLBP, SH3RF2, L1CAM, FA2H, IRF2, PCDHGC4, CYP26B1, GUSB, GET4, CD82, RNASEH2C, CYP4F22, DISC1, RRAS, BTLA, EZH2, CDC6, PLXNC1, ANKRD1, TPTEP2-CSNK1E, CEBPB, AKAP17A, PRPF40B, VCPKMT, TTYH1, CCDC85B, C3, ZC3H12A, UBAP1, NXF1, NFKB2, RARB, RAB40A, UTP4, AFTPH, GEM, SEMA7A, SORL1, ZFTRAF1, ATRIP, TRA2B, FAM53C, SERPINE2, OSGEPL1, PPP1R37, FLVCR2, WAC, SGSM1, MAP3K14, SLC25A27, MUC3A, NOTCH2NLC, C2orf81, CUL7, DENND6B, HTR6, UBE2S, ATP12A, LTA, EPOR, BAG3, EPHA2, UNC13A, CREG2, RSRC2, LATS2, POMZP3, SNAP25, LNP1, LIMS2, TUFT1, KIF21B, LHX4, FAM221A, TRIM26, ERAP1, SLC25A25, RAB37, PLSCR3, ABCG1, MEGF6, ABCC8, SHCBP1, ATF3, PURA, CCDC9B, SLC9A1, SLC22A17, STARD8, FOS, SEMA5B, DDX31, VAMP4, STRADB, CACNG5, RTN2, CHAF1A, GSDMB, YRDC, PPRC1, ALG10B, SERTAD1, PLAAT1, H6PD, GDF15, MAFF, CYP4F2, IL17RD, SOX15, COL4A5, LIN7A, WDR37, TC2N, RTN4RL2, SEMA4A, PHRF1, NOP2, DDIT4L, PMM2, C3orf70, DDB2, TSPYL2, IPPK, CCDC80, TAF7L, BOLA2B, PYGM, FOSL2, LPCAT4, GCA, MDM4, ABCA7, DUSP1, ADSS1, TOP3A, RBM43, DNAJB1, P2RY11, TG, SIK1, SESN2, JUNB, DUSP8, CERKL, CYS1, KRTAP19-1, ZNF367, SLC25A44, TMEM35B, HSPB1, PDGFB, CHAC1, EML2, SH2D5, B3GALT9, COMP, RBFOX3, SCN4A, IGIP, E2F1, SRSF8, NFASC, ZNF654, HEXIM1, ELL3, TJP3, COL25A1, ADM, SAFB2, HBEGF, DNTTIP2, ADAT3, TMTC4, TLE2, TTF1, ID1, FAM53A, QTRT2, BAALC, SLC1A1, TET1, AMOTL2, SYNPO, WDR54, SOX30, ZNF17, ST3GAL1, SDHAF4, CSRNP1, SLC2A4, NCAM1, MEIS3, SHROOM2, GPM6B, TOR1B, QRICH2, MEPCE, NUDT2, TBC1D5, LMTK3, ZNF35, PPIP5K1, ZNF547, CCN1, RAB3A, OCEL1, ZNF79, PLXDC1, SPAG4, ZFP36, KCNMB4
Column: jmg-62-12-s002.xlsx-Sheet1-id

Genes (681): GADD45A, PCOLCE, SCN4A, PURA, GDF15, BCLAF1, DEDD2, RBM14-RBM4, HTR6, TEC, ARPC1A, DNAJB1, ZFTRAF1, WHAMM, VWA5B2, EIF5, FAM90A1, TJP3, LRP1, NHLH2, ZFP36, ZNF214, SESN2, FLT3LG, FBXL16, ZNF574, CDH3, SIRT1, TTYH1, C3, ZNF185, IRF2, SLC25A27, CASS4, ZNF468, REELD1, DNAJB11, DCAF4L1, ALG10, PIK3R5, NOTUM, ABCG1, SNED1, IGF2, FMNL1, CYS1, FA2H, KCNAB3, ST3GAL1, RARB, PLSCR3, FBXO36, NUDT6, ZNF773, TBC1D5, SHCBP1, TNNI3, SLC7A7, PALM3, SPOCD1, FOS, KCTD2, PTH1R, THBS3, CHRD, SLC22A17, SOX15, C5, GUSB, ZNF521, POC1B, SNAP25, CGB1, GALNT12, SPNS2, SYT17, HJURP, ZNF367, IER2, PRKRIP1, YTHDC1, SLC3A2, WBP4, ADAMTS1, OGDHL, CHAC1, CCN1, SURF6, ZC3H12C, HEXIM1, FAM53A, ZBTB3, CDC37L1, CCDC9B, ABCA7, HERPUD1, STRADB, ZNF394, BRPF3, PPL, CARF, TLE2, PDZD4, FAM53C, GRWD1, PCNT, CUL9, RRP12, SH2D2A, LAMB2, ADM, MAGED4, CYP4F2, ZC3H12A, YRDC, GEM, MVP, TAF7L, PPP1R16B, PPAN-P2RY11, PLXDC1, CHAF1A, SH2D5, LRRC34, COL25A1, CDHR1, GALNT3, PLK2, BHLHE40, GLI1, DUSP8, METTL24, ZNF317, COL12A1, GLIS3, RBFOX3, RSRC2, KYAT1, DENND1C, ERAP1, PACSIN1, VLDLR, TRA2B, ALOX15, ATP1A3, BAALC, ZNF654, SH3RF2, GNAO1, SNIP1, PSMB9, H6PD, TSPAN2, PAX2, LCT, DOC2A, UPK3BL1, DDIT4L, OBI1, KIF21B, ZNF707, BTBD8, GET4, RASSF1, FAM193B, B3GALT9, ADSS1, MIS12, GPC5, MEPCE, DUS3L, HILPDA, NFASC, UBAP1, GXYLT2, ZBTB16, NFKB2, AEN, ZNF17, TTF1, NEK8, ECM1, TRMT44, LGALS1, ALS2CL, PHACTR3, PANK2, TMEM86A, EML2, VWDE, E2F1, ZNF449, CPAMD8, SEMA4A, RHOA, ABRAXAS1, CREG2, ELL, BOLA2B, HIC1, CFAP251, MEGF11, SAP30BP, POMZP3, SYNPO, RFPL4A, LPCAT4, MDM4, NTRK2, ZNF134, CEP19, GRM4, DTL, BTN3A3, SP6, ACP6, DHRS2, BAIAP3, MEGF6, MUC3A, PCYOX1L, SLBP, ODAD1, PROX1, ELL3, PCMTD2, CCDC62, CARHSP1, PPIP5K1, ATP8A1, APEH, PPP4R3B, HFM1, DLX2, SRSF7, FBLN2, ATP6V0C, SLIT1, TPTEP2-CSNK1E, ERICH2, COL27A1, SLU7, ATRIP, CYP4F22, GPM6B, SERPINE2, TG, CDKL2, SHROOM2, PLXNC1, KDR, PYGM, ATF3, BTG3, PFKFB4, LIN52, RUBCNL, LURAP1L, SEMA4G, SFN, CLASRP, JUND, TRIM5, RAB26, LATS2, ICAM4, VCPKMT, TOR1B, OR1F1, AFAP1L2, PIGL, LMTK3, RTBDN, C3orf70, HSPB1, SFXN3, KCNC3, GCM1, VPS37B, BEAN1, CCDC85B, TNFRSF19, AMOTL2, HS2ST1, OCEL1, TPPP3, ZNF418, EZH2, CCDC24, SPDYC, TYW1B, ARRDC3, PKD1L1, FAM221A, CLEC4F, COL13A1, ZNF689, CBX6, STUM, SDHAF4, SIK1, SCG5, TC2N, HSPA6, LTA, RIBC2, WIPI1, SLC25A44, CEBPB, FHDC1, RTN2, FOSB, ABTB1, FOXJ1, NOD1, ADAMTSL4, TMEM35B, TUT1, ZNF655, ARSA, CARD9, CCDC110, ATG101, FOSL2, COXFA4L3, RABGEF1, WIPF3, PLAAT1, NUFIP2, BMERB1, PPRC1, ID1, TMTC4, SLC25A25, TRMT6, RAB13, NID2, MCF2L, FRS2, KLHL41, IER5, IL17RD, PLEKHS1, LRRK2, RGL1, PDGFB, CCNL1, PDLIM4, EPHA2, DAPK2, KTI12, FERMT3, TMT1A, MEIS3, PRSS16, IGSF9B, BTG2, RNFT2, EGFR, STAC2, OVGP1, TNFRSF13C, ZNF14, MED26, LNP1, VAMP4, MAFK, MUSTN1, BBS5, CRTAC1, SLC2A4, TMEM92, GCA, HCFC1R1, DISP2, ENPP5, ZNF211, ATP8B3, ADAMTS6, FIBCD1, GAS7, EGR1, SEMA7A, DISC1, SOX30, MME, NCAM1, ODAD2, MEGF10, TWNK, VGF, IER5L, TMBIM4, FRY, PRDM4, SGSM1, CREB3L4, RYBP, ZNF547, BNIPL, KCNMB4, CCDC80, TEX19, LYRM9, ADAT3, NXF1, CRY2, DNAH11, HSD17B3, LRRC23, NEFL, SLC67A1, CACNA1B, FSBP, NOVA2, IFRD1, LRRC8A, COL4A5, GPR157, CCDC88B, SPAG4, ISL2, GSDMB, GLIS1, RNASEH2C, PDE1B, SMIM14, P2RY11, CUL7, ZNF709, RFWD3, NIM1K, LAD1, DAGLB, EPOR, CALCOCO1, EBF4, SEMA5B, ADAMTS7, PIERCE2, SDK1, DUSP14, MAML2, UNC13A, COMP, HSPH1, CYBC1, USP29, ZNF432, UTP14A, TRIM26, ZNF717, SORL1, PADI2, TMEM130, PLA2G4C, IQCC, ABCC8, RAB37, PLEKHH2, SCNN1D, HBEGF, NOP2, L1CAM, RASAL1, FAM234A, SLC4A3, RBM42, TIAM2, MYRF, SACK1G, HECTD3, ADGRG2, ZFYVE1, KCNH3, ZNF79, STON1, DDX31, CD82, FLVCR2, SYT2, CACNG5, GABRR2, CNPY4, ATAD2, LHX4, SYT16, NHLH1, FOXD4L6, SLC1A1, SAGE1, ZNF202, OSGEPL1, SGK1, AKAP17A, NDNF, LRIF1, ARMH4, NRN1, ZNF573, NUDT2, NFKBIB, ST8SIA5, PPP1R37, MAFF, SBF2, CERKL, NBEAL1, NOP58, MMP11, TPPP, CSRNP1, PRPF40B, LRRC57, H2AC7, GADD45B, ASGR1, OPRL1, SUGP1, TAP2, ENTPD2, OPHN1, SRSF3, TRIQK, ZCWPW1, MCM3, NPDC1, BBC3, RET, COL9A2, LIMS2, LPXN, ZNF35, ATP1B2, ERBB3, GATA2, LY6G5B, DYNC2H1, SLC35D2, MAP3K14, DLX4, SLC25A45, WDR31, RAB40A, OSBPL5, CDKN2B, YBEY, MYOM2, DRC10, SLC25A48, PRR36, ZSCAN23, HOXA4, DENND6B, PMM2, FHOD3, PRDM2, DNTTIP2, QTRT2, TIPE3, DUSP1, SRSF8, EEF1AKMT3, FAM131B, TTLL6, AGAP6, ATP12A, CXCR4, WDR54, MAD2L1BP, AKIRIN2, ZNF296, POFUT3, FILIP1L, JUNB, GRID2IP, MRAP2, AGAP2, SERTAD1, SPATA13, UTP4, AFTPH, BAG3, DNAJC25, ZNF425, TRAF1, PTGES3L-AARSD1, IL15RA, DLG4, SPRY4, DLL4, PPP1R15A, RBM43, TANC2, FAXDC2, USH1C, ATRNL1, ZNF274, TLCD2, CDC6, PET100, LANCL2, ZNF200, TET1, PREX1, PHRF1, DDX19B, FOSL1, PPM1D, ARC, RAB3A, UBE2S, NOTCH2NLC, ZNF461, CYP26B1, PER2, CRYL1, SEPSECS, LIN7A, QRICH1, IPPK, MCM5, PUM1, TOB2, SAFB2, TNFRSF10D, DDX39A, ARPC5L, IGIP, CCNT2, DNHD1, TSNAXIP1, MED19, WAC, SLC27A1, RIC8B, MYLK, ANKRD1, RASA4, ALG10B, DDB2, QRICH2, PCDHGC4, PDGFRL, SAMD14, AZIN2, SDK2, STARD8, SLC6A13, GCNT4, LRRC32, PRKCB, AHNAK2, RRAS, TUFT1, ARHGAP11B, CDKN1A, CCNE2, UNC5A, ISM2, C2orf81, RND2, SLC9A1, DGKA, FIBIN, OTX1, TOP3A, BTLA, DGCR8, KRTAP19-1, RTN4RL2, CSTF3, CPEB4, WDR37, CCNI2, TMEM255A, MYOZ3, SHISA7, SLC35F1, TSPYL2, TMEM179
Column: jmg-62-12-s002.xlsx-Sheet1-Symbol

Paper: PMC12703310
